Gene lists read by software from the paper's tables and supplementary files (Rummagene). Names were converted to human gene symbols, whatever the organism studied; row order is not kept.

Genes (8): ARID1A RHOA ERBB2 EGFR MET CDH1 KRAS VEGFA
Column: ijms-19-01683.nxml--Gene
Caption: regulate different signal pathways, targeting genes involved in cell migration, angiogenesis and cell proliferation. **Table 5**  Expression and deregulation of miRNAs in gastric cancerEGFRMETSIRT1CDK6VEGFKRASNOTCH4CDKN1ACDKN1BCDKN1CCDHRHOEGR2PTENROCK1ERBB2E2F3ETS1

Genes (11): EGFR CHDH CDKN1A PTEN ERBB2 ROCK1 ETS1 EGR2 MET KRAS VEGFA
Column: ijms-19-01683.nxml--Target_Gene

Paper: PMC6032377
